Paper: PMC9886283 (part 135 of 238)
Gene lists read by software from the paper's tables and supplementary files (Rummagene). Names were converted to human gene symbols, whatever the organism studied; row order is not kept.

Column: Table1.XLSX-target_module_dn_symbol-Unnamed_91
Caption: Click here for additional data file
Genes (2395): AACS AAGAB AAK1 AAMDC AAR2 AARS1 ABCA6 ABCA7 ABCB1 ABCB6 ABCF2 ABCF3 ABHD18 ABHD5 ABLIM1 ABT1 ACACA ACADL ACKR4 ACLY ACOT11 ACOT13 ACOT9 ACP6 ACSS3 ACTB ACTC1 ACTMAP ACTN4 ACTR1A ACTR6 ACVR1 ACVR2A ADAM10 ADAM11 ADAM19 ADAM22 ADAMDEC1 ADAMTSL4 ADAP1 ADAP2 ADAR ADGRF5 ADI1 ADM2 ADNP ADRA2C ADRM1 ADTRP AFG3L2 AGFG1 AGPAT4 AGTR1 AHCYL1 AK1 AK2 AK4 AKAP6 AKR1A1 AKR7A2 ALDH18A1 ALDH3A2 ALDH4A1 ALDH5A1 ALDH9A1 ALDOA ALG12 ALG3 ALOX5AP ALPK1 AMBRA1 AMD1 AMOT AMPD1 AMPD3 ANAPC10 ANAPC15 ANGPTL2 ANKH ANKMY1 ANKRD1 ANKRD12 ANKRD36 ANKRD49 ANP32A ANP32B ANP32E ANPEP ANXA2 ANXA3 ANXA4 ANXA5 ANXA6 ANXA7 AOC2 AOC3 AP1AR AP2B1 AP2S1 APBB1 APBB3 APH1B APIP APOBEC3G APOE APOL3 APP APRT AQP7 AQP9 ARF1 ARF3 ARF6 ARFGAP1 ARFGAP3 ARFIP2 ARG2 ARHGAP1 ARHGAP19 ARHGAP32 ARHGAP35 ARHGEF15 ARHGEF6 ARID4A ARL1 ARL2BP ARL6IP4 ARMC6 ARMC8 ARMCX1 ARMCX4 ARMCX6 ARPC4 ARPP21 ARRB1 ARSD ART3 ART4 ARVCF ASAH1 ASB1 ASB6 ASCC2 ASCC3 ASF1B ASGR1 ASIC2 ASL ASMTL ASNS ASNSD1 ASS1 ATF1 ATF2 ATF4 ATF6 ATG2B ATG4A ATIC ATP11B ATP13A1 ATP1B1 ATP1B3 ATP2A2 ATP2A3 ATP2B2 ATP5F1A ATP5F1B ATP5F1D ATP5IF1 ATP5MC1 ATP5MC3 ATP5MF ATP5MJ ATP6AP1 ATP6V0B ATP6V0D1 ATP6V0E2 ATP6V1D ATPAF2 AUNIP AURKA AURKAIP1 AURKB AVPR1A B2M B3GALT4 B3GAT3 B3GNT3 B4GALNT1 B4GALT6 B4GALT7 B9D1 BABAM1 BAG3 BAHD1 BAX BAZ1A BBS7 BCAS2 BCKDK BCL7B BDH2 BECN1 BET1L BEX4 BICD2 BICRA BIRC5 BLCAP BLM BLMH BLTP1 BMAL2 BMI1 BMPR2 BMX BNC2 BNIP3L BORA BRD1 BRINP1 BRPF1 BRWD1 BSDC1 BTAF1 BTG2 BTRC BUB1 BUB1B BUD23 BZW1 C11orf24 C1QBP C1QL1 C1QTNF1 C1orf50 C21orf91 C2orf68 C5AR1 C6orf62 CA4 CACFD1 CACNA1C CACNA1H CALU CALY CAMK1 CAMK1G CAMK2N1 CAMK4 CAMSAP1 CAMSAP2 CAP2 CAPN11 CAPN15 CAPN2 CAPNS1 CASC3 CASD1 CASK CASP3 CASP7 CAST CBFA2T2 CBR4 CBX1 CC2D1A CCDC106 CCDC121 CCDC134 CCDC15 CCDC177 CCDC181 CCDC22 CCDC85B CCDC92 CCHCR1 CCK CCL11 CCL16 CCL4 CCL5 CCNA1 CCNA2 CCNC CCND3 CCNE1 CCNG1 CCNH CCNI CCP110 CCR4 CCR5 CCT3 CCT7 CD151 CD160 CD164 CD19 CD2 CD209 CD27 CD40 CD52 CD58 CD59 CD79A CD81 CD86 CDC123 CDC20 CDC23 CDC25A CDC25B CDC25C CDC42 CDC42BPA CDCA4 CDCA8 CDH13 CDH19 CDH2 CDH5 CDH8 CDIP1 CDK1 CDK19 CDK20 CDK4 CDK7 CDKL1 CDKN1A CDKN1B CDKN3 CDO1 CDON CDT1 CEBPB CEBPD CEBPG CELSR1 CENPM CENPT CENPU CEP104 CEP112 CEP131 CEP170 CEP55 CFAP20 CFAP410 CFB CFH CGGBP1 CHAC1 CHAD CHAF1A CHAF1B CHCHD3 CHCHD7 CHD1 CHD1L CHEK2 CHKB CHL1 CHMP4A CHN2 CHRNA10 CHSY1 CIB1 CIDEC CINP CIRSR CISD1 CISH CIT CIZ1 CKAP2 CKAP5 CKS1B CKS2 CLCA4 CLCN6 CLCN7 CLEC10A CLEC1A CLEC2D CLIC2 CLIC4 CLK3 CLPP CLSTN1 CLSTN2 CLSTN3 CLTC CLUH CLUL1 CMA1 CMC2 CMTM6 CNDP2 CNGA1 CNIH1 CNKSR1 CNOT1 CNPPD1 CNR2 COASY COG2 COG5 COL4A5 COL5A3 COLEC11 COLGALT1 COLQ COMMD10 COMMD4 COMT COPB1 COPE COPS3 COPS4 COPS7A COPS8 COPZ1 COPZ2 COQ10B COQ9 CORO1A CORO1B COTL1 COX16 COX5A COX5B COX6A1 COX6B1 COX8A CPA3 CPA4 CPD CPOX CPTP CR1 CRABP2 CRELD2 CREM CRK CRMP1 CROCC CRTC3 CRY1 CRYBG2 CRYM CSAD CSGALNACT2 CSRNP2 CSTB CTBP1 CTC1 CTCF CTNNAL1 CTNND1 CTSL CTSW CUEDC1 CUEDC2 CXCL2 CXXC4 CYB561 CYB5R1 CYB5R2 CYBB CYBC1 CYP1B1 CYP46A1 CYP7B1 CYTH1 DAB2 DAGLA DAZAP2 DBF4B DBT DCAF1 DCAF10 DCAF17 DCAF4 DCAF6 DCAF8 DCHS1 DCK DCLK2 DCN DCPH1 DCPS DCTD DCUN1D2 DDAH2 DDB1 DDB2 DDIT3 DDIT4 DDOST DDR2 DDX10 DDX23 DDX31 DDX39A DDX47 DDX50 DDX60 DECR1 DEFB1 DELE1 DENND1B DENND2A DENND2B DENND6B DENR DEPTOR DERA DET1 DGKG DGKQ DGUOK DHFR DHODH DHRS12 DHRS7 DHRS7B DHX15 DICER1 DIMT1 DIPK1A DIPK2B DKC1 DKK1 DKK3 DLD DLG1 DLG3 DLG4 DLGAP5 DLX5 DMAC2 DMAC2L DMPK DMXL1 DNAH17 DNAH7 DNAI7 DNAJA1 DNAJA3 DNAJB1 DNAJB4 DNAJC22 DNAJC4 DNAJC7 DNAJC9 DNAL4 DNASE1L1 DNMT3A DNMT3B DOC2A DOCK9 DOK2 DOK5 DONSON DPH2 DPM2 DPP3 DPP4 DPYSL2 DPYSL3 DRC3 DTYMK DUS1L DUSP14 DUSP3 DUSP8 DUT DYM DYNC2H1 DYNLL1 DYNLRB1 DYNLT1 DYNLT3 DYRK2 DZANK1 E2F4 EAPP EBAG9 EBNA1BP2 ECH1 ECHS1 ECI1 ECI2 ECPAS EDA EDEM2 EDNRA EEF1A1 EEF1E1 EFCAB14 EFCC1 EFR3A EGLN3 EGR4 EHBP1L1 EHMT1 EIF2B1 EIF3F EIF3I EIF4A1 EIF4A3 EIF4B EIF5 ELAVL1 ELAVL4 ELK1 ELOC EMC3 EMC7 EMC9 EMCN EMX2 ENO1 ENO3 EP400 EPB41L2 EPB41L3 EPB41L4B EPHB3 EPOR EPRS1 ERAL1 ERBB2 ERC2 ERCC8 ERF ERG28 ERICH1 ERO1A ESR2 ETFB ETV6 ETV7 EVL EXOC1 EXOC2 EXOC7 EXOSC2 EXOSC4 EXOSC9 EXT1 EZH2 EZR F8 FABP5 FAM110B FAM13A FAM216A FAM32A FANCA FASN FASTKD4 FAT2 FAU FAXDC2 FBL FBXL5 FBXL6 FBXL7 FBXO2 FBXO5 FCER1A FCN3 FDPS FDXR FEN1 FEZF2 FFAR3 FGD2 FGD6 FGF7 FHIT FHL2 FHL5 FIBP FICD FILIP1L FIRRM FJX1 FKBP10 FKBP1A FKBP1B FKBP3 FKBP4 FKBP5 FKBP9 FKBPL FLCN FMO4 FN3KRP FOLR3 FOXD2 FOXG1 FOXI1 FOXJ1 FOXN2 FOXO3 FOXP3 FRMD4A FSTL1 FTSJ1 FUBP1 FUT1 FXYD3 FZD1 FZD5 FZR1 G0S2 G3BP1 G6PD GAB1 GABPB1 GABRA4 GABRG3 GAD2 GADD45A GADD45GIP1 GAGE1 GAL3ST1 GALE GALK1 GALNS GALNT10 GALT GAR1 GAS1 GATAD2A GATD3 GCKR GCLC GDE1 GDPD3 GEM GEMIN2 GET1 GFUS GGH GGPS1 GGT1 GINS2 GIT2 GJA1 GJC1 GLB1 GLOD4 GLRX GLRX3 GLT8D1 GLTP GLUD2 GMDS GMNN GNA12 GNA15 GNAI1 GNAI2 GNAS GNAZ GNB2 GNG12 GNG5 GNG7 GNL3L GNLY GNPAT GNPTAB GNS GOLGA7 GOLPH3L GOSR2 GOT2 GPATCH2L GPC4 GPI GPLD1 GPN3 GPR135 GPR137B GPR162 GPR176 GPR19 GPR22 GPR3 GPRASP1 GPRASP3 GPRC5A GPRIN2 GPX1 GPX4 GRB7 GRIK4 GRK4 GRK5 GRK6 GRN GRSF1 GRWD1 GSDMB GSE1 GSK3B GSPT1 GSS GSTK1 GTF2A2 GTF2B GTF2E1 GTF2H5 GTF2IRD1 GTF3C5 GTPBP8 GUK1 GYG1 GZMH H2AC18 H2AZ1 H2BC11 H2BC5 H3-3B HACD2 HADH HAUS6 HBQ1 HDAC1 HDAC2 HDAC3 HDAC5 HDAC6 HDGFL3 HEATR1 HEATR6 HECTD3 HELLS HELZ HERC3 HERC4 HES2 HHEX HIBCH HIC2 HINFP HINT1 HIRA HLA-DMB HLTF HMG20B HMGB2 HMGCL HMGCS1 HMGN1 HMGN3 HMMR HMOX2 HNRNPA1 HNRNPA3 HNRNPAB HNRNPD HNRNPF HNRNPH1 HNRNPH3 HNRNPU HNRNPUL1 HPF1 HPRT1 HPS1 HRH3 HS1BP3 HSD17B10 HSD17B12 HSD17B14 HSD17B6 HSDL2 HSP90AA1 HSP90AB1 HSPA4 HSPA8 HSPA9 HSPB1 HSPBP1 HSPD1 HTATSF1 IARS1 IARS2 IBTK ICAM2 ICAM5 ICMT IER3 IFIH1 IFIT5 IFNAR1 IFNGR2 IFRD2 IFT20 IFT22 IGF1R IGFBP4 IGFBP6 IK IKBKG IKZF3 IL10 IL17RC IL18RAP IL1A IL36RN IL4R IL6 ILK IMP3 IMPDH1 IMPDH2 INA ING3 INKA2 INPP1 INPP5D INPP5J INPPL1 INSIG1 INSR INTS5 IPO5 IPO8 IQGAP1 IQSEC3 IRAK3 IRAK4 IRF2BP1 IRF5 IRF6 ISOC1 ISOC2 ITFG1 ITGA8 ITGB1 ITGB1BP1 ITGB3BP ITGB5 ITM2B ITPA ITPKB ITPRID2 JADE2 JAG1 JAK1 JCAD JHY JOSD1 JPH2 JPT1 KALRN KANK2 KANK3 KANSL1L KARS1 KAT6A KAT6B KAT7 KATNIP KAZALD1 KBTBD2 KCMF1 KCNC4 KCNJ2 KCNJ6 KCNJ9 KCNK10 KCNK15 KCNK5 KCNMA1 KCNMB3 KCTD13 KCTD14 KCTD17 KCTD20 KDELR1 KDELR2 KDELR3 KDM1A KDM3A KDM4C KDM4D KDM5B KDM7A KDSR KHDRBS1 KIAA0319 KIAA0513 KIAA0586 KIAA1549L KIDINS220 KIF14 KIF16B KIF17 KIF18B KIF20A KIF20B KIF21B KIF22 KIF3B KIF4A KIFC1 KIN KLF8 KLHL23 KLHL24 KLHL26 KLRF1 KPNA1 KPNA2 KPNA3 KPNA5 KPNA6 KPNB1 KRCC1 KRT10 KRT32 KTN1 LAMB1 LAMP1 LAMP2 LAMTOR3 LANCL1 LAP3 LARP1 LARP7 LCK LDB3 LDHB LDLR LGALS1 LGALS2 LGALS3BP LHCGR LIAS LIF LIG1 LILRB3 LILRB5 LIMCH1 LIMK2 LIN7B LIPA LITAF LMAN1 LMNB2 LPAR3 LPGAT1 LPIN1 LPIN2 LPP LRBA LRIG2 LRP1 LRP10 LRP6 LRRC17 LRRC2 LRRC32 LRRC41 LRRC42 LRRC59 LRRFIP2 LRRK1 LRRTM4 LSM1 LSM4 LSM5 LSM6 LSM7 LSS LTBP3 LTBP4 LUZP1 LY6G5C LY6G6C LY6H LYRM1 LYRM4 LYZ LZTFL1 LZTR1 M6PR MAB21L4 MACF1 MAD1L1 MAD2L1 MAFG MAGEL2 MAGI2 MAK MAK16 MAN1C1 MAN2B1 MANF MAOA MAP2 MAP2K1 MAP2K2 MAP2K3 MAP2K4 MAP2K7 MAP3K11 MAP7D1 MAPK10 MAPK6 MAPK7 MAPK8IP1 MAPK8IP2 MAPK9 MAPRE2 MARCKSL1 MAST4 MAT2A MAU2 MAZ MBNL1 MBTPS2 MCFD2 MCM10 MCM2 MCM3 MCM4 MCM5 MCM7 MCPH1 MCRS1 MCTS1 MDH2 MED1 MED20 MED22 MED23 MED24 MED27 MED28 MED6 MEIS1 MELK MEST METTL16 METTL17 METTL5 MEX3D MFAP3 MFAP4 MFNG MFSD6 MGLL MGRN1 MGST3 MICA MICU2 MID2 MIER2 MIF MINDY2 MIS12 MISP MKKS MKNK1 MKRN1 MKS1 MLLT11 MLST8 MMACHC MMP12 MMP17 MMP2 MMP27 MNDA MNMIP1 MOAP1 MOB3B MOK MON2 MORC3 MPG MPI MPPE1 MPZL1 MRAS MRFAP1L1 MRPL11 MRPL12 MRPL15 MRPL17 MRPL3 MRPL39 MRPL48 MRPL57 MRPL58 MRPS12 MRPS16 MRPS27 MRPS28 MRPS30 MRPS33 MRTFB MRTO4 MS4A2 MS4A4A MSMO1 MSR1 MST1R MTFR1 MTG1 MTHFD1 MTHFD2 MTPAP MTR MTUS1 MUC5B MVD MXD4 MYBL2 MYBPH MYCBP MYCT1 MYF5 MYH14 MYL12B MYL4 MYL6B MYLIP MYLK3 MYO1D MYO6 MZF1 N4BP3 NAA10 NAA15 NAA50 NAALAD2 NAALADL1 NACAD NAE1 NAGLU NAIP NAMPT NAP1L1 NAP1L2 NAP1L4 NAT10 NAV3 NCAPG NCAPG2 NCBP1 NCBP2 NCDN NCF4 NCOA4 NCSTN NDC80 NDNF NDRG4 NDUFA1 NDUFA9 NDUFAB1 NDUFAF1 NDUFB1 NDUFB2 NDUFB3 NDUFB6 NDUFB8 NDUFC1 NDUFS1 NDUFS3 NDUFS6 NDUFS7 NEIL3 NEK1 NEK11 NEK2 NEK7 NENF NEU3 NEUROD2 NF2 NFE2 NFE2L3 NFKBIB NFYA NHERF2 NHLH2 NHP2 NIN NIPAL2 NIPBL NIPSNAP2 NISCH NIT1 NIT2 NKIRAS2 NKRF NLGN4X NLRP1 NME6 NMNAT2 NMT2 NOAZFP NOC3L NOCT NOL11 NOL3 NOL9 NOP14 NOP16 NOP2 NOP53 NOP56 NOVA2 NOX4 NPAT NPEPL1 NPL NPLOC4 NPM1 NPM3 NPTX2 NQO1 NR1D2 NR1H3 NR2F6 NRBF2 NRDC NRDE2 NRG2 NRIP1 NRXN2 NSA2 NSMAF NSMCE4A NSMF NSUN3 NT5C2 NTAQ1 NUCKS1 NUDC NUDCD3 NUDT4 NUP107 NUP160 NUP188 NUP214 NUP37 NUP43 NUP88 NUP93 NUSAP1 NXPH3 NXT1 OARD1 OCEL1 ODR4 OLA1 OLAH OLFML1 OPRL1 OR10H3 OR12D2 ORAI3 ORC2 ORC3 ORMDL2 OSBPL10 OSBPL11 OSBPL2 OSBPL3 OSGIN1 OTUB1 OXA1L OXSM OXSR1 P2RX4 P2RX7 P3H4 PA2G4 PACC1 PAFAH1B3 PAICS PAK2 PALB2 PALM PAM16 PAOX PAPOLA PAPOLG PAPPA PAQR4 PARG PARK7 PARL PARP1 PARP2 PARP4 PARP6 PARP8 PARPBP PATZ1 PAXBP1 PCBD1 PCBP1 PCCB PCDH17 PCLAF PCM1 PCNA PCNT PCOLCE PCOLCE2 PCYT1A PCYT1B PDCD10 PDCD1LG2 PDCD2 PDCD4 PDCL PDE1B PDE3B PDE4A PDE6D PDGFA PDGFRA PDGFRB PDHA1 PDHB PDHX PDIA4 PDIA5 PDK1 PDLIM2 PDLIM3 PDS5A PDSS2 PDZD7 PEBP1 PEMT PERP PES1 PEX10 PEX11B PEX26 PEX6 PFDN4 PGLS PGRMC1 PHB2 PHC1 PHC2 PHC3 PHF20L1 PHF24 PHGDH PHKB PHKG1 PHYH PIAS3 PIAS4 PIEZO2 PIGP PIGQ PIGT PIGV PIK3C2G PIK3CA PIK3R5 PIKFYVE PIN1 PINK1 PIP4K2A PIP4K2B PIP5K1A PIP5K1C PIR PITPNM1 PKM PKNOX2 PKP2 PLA2G15 PLA2G4A PLA2G4C PLA2G5 PLA2G6 PLAGL2 PLAUR PLCG1 PLCH1 PLCL1 PLEC PLEKHF2 PLEKHG3 PLEKHM1 PLEKHO1 PLEKHO2 PLGRKT PLK1 PLOD1 PLP1 PLS1 PLXNA2 PLXNB3 PMM2 PNP PNPLA4 PNRC1 POFUT1 POGK POGZ POLD1 POLD2 POLD3 POLE2 POLE3 POLR1D POLR1F POLR2C POLR2D POLR2G POLR2H POLR2I POLR2L POLR3D POLR3G POLR3K POLRMT POM121 POMP POP1 POT1 POU3F1 POU3F3 PPA1 PPFIA2 PPFIA3 PPIA PPIB PPIC PPIF PPM1D PPM1E PPM1G PPP1CA PPP1CC PPP1R12A PPP1R13L PPP1R14B PPP1R16B PPP1R26 PPP1R37 PPP2R1B PPP2R2A PPP2R3A PPP2R3C PPP2R5A PPP2R5E PPP3CC PPP4C PPP4R1 PPP4R2 PPP6C PPP6R2 PPT2 PPWD1 PRAMEF10 PRC1 PRCP PRDM1 PRDX2 PRDX3 PRICKLE3 PRKAA1 PRKAB2 PRKACA PRKAG1 PRKCG PRKCZ PRKD1 PRKDC PRKG1 PRKN PRKX PRMT1 PRMT5 PROM1 PRORP PROS1 PROSER1 PRPF39 PRPF4 PRPF40A PRPH2 PRPS1 PRR15L PRRG1 PRSS12 PRSS16 PRSS53 PRUNE2 PSAT1 PSG2 PSKH1 PSMA3 PSMA4 PSMA7 PSMB3 PSMB6 PSMB7 PSMC1 PSMC2 PSMC4 PSMC6 PSMD1 PSMD14 PSMD4 PSMD6 PSMD8 PSMD9 PSME1 PSME2 PSME3IP1 PSMF1 PSMG1 PTAFR PTBP1 PTDSS1 PTGDS PTGES PTGES3 PTGFR PTK2 PTK2B PTP4A1 PTP4A2 PTPN1 PTPN11 PTPN12 PTPN18 PTPN2 PTPN3 PTPN9 PTPRC PTPRF PTPRG PTPRM PTPRO PTPRT PTS PTTG1 PUDP PUF60 PUS1 PWP1 PXMP2 PXN PYCR1 QSER1 R3HCC1L RAB11A RAB1B RAB27A RAB31 RAB33A RAB40C RAB4B RAB5A RAB5C RABGAP1 RABIF RAD51AP1 RAD51B RAD54B RAD54L RAD9A RAE1 RALB RALY RANBP10 RAP1GDS1 RAP2A RARG RARRES2 RASAL1 RASGRP3 RASL12 RASSF4 RASSF7 RASSF8 RB1 RB1CC1 RBBP4 RBM10 RBM14 RBM15 RBM15B RBM25 RBM34 RBM39 RBM41 RBM42 RBM48 RBM4B RBMX RCC1 RDH11 RECQL4 REPS2 RESF1 RFC2 RFC3 RFC4 RFNG RGCC RGP1 RGS16 RGS9 RHBDF1 RHCE RHOA RHOG RHOH RHOT1 RHOT2 RIC3 RIMS3 RMDN1 RMI1 RNASE6 RNASEH1 RNASEH2A RNASET2 RNF10 RNF103 RNF122 RNF141 RNF167 RNF170 RNF31 RNF34 RNF4 RNFT1 RNFT2 RNH1 RNMT RNPEP RNPS1 ROBO3 RORC RPA1 RPA3 RPAP1 RPE RPH3AL RPIA RPL13 RPL14 RPL15 RPL17 RPL19 RPL22 RPL23A RPL26L1 RPL27 RPL28 RPL29 RPL30 RPL31 RPL35A RPL36 RPL36AL RPL37 RPL37A RPL4 RPLP0 RPLP1 RPLP2 RPN1 RPP38 RPRD1A RPS13 RPS14 RPS16 RPS19 RPS2 RPS20 RPS23 RPS25 RPS27 RPS27L RPS29 RPS3A RPS4Y1 RPS6 RPS6KA1 RPS6KA5 RPS6KA6 RPS9 RPSA RRAS RRM1 RRN3 RRP12 RRP15 RRP7A RTCA RTL8A RTN2 RTP4 RTRAF RUBCN RUVBL1 RWDD2B RXRG RYR3 S100A11 S100A13 S100A14 SAC3D1 SACM1L SACS SAFB2 SAMM50 SAP30BP SAR1A SARAF SBNO1 SC5D SCAND1 SCCPDH SCD SCFD1 SCGB1D2 SCMH1 SCN1A SCN3A SCN4A SCN7A SCNM1 SCNN1D SCRG1 SCRN3 SDAD1 SDC1 SDHB SEC14L5 SEC62 SECISBP2L SEH1L SELENOT SEMA3A SEMA3F SEMA6C SENP7 SERBP1 SERGEF SERINC3 SERPINB6 SERPINB7 SERPINF1 SETD2 SETD3 SETDB1 SF1 SF3A2 SF3A3 SF3B1 SF3B2 SF3B4 SFPQ SGMS1 SGPL1 SH2D3A SH2D4A SH3BP2 SH3GL1 SH3TC2 SHARPIN SHISAL1 SHLD2 SHMT1 SHQ1 SIAH1 SIAH2 SIGIRR SIGLEC1 SIGLEC7 SIGLEC8 SIM1 SIPA1L1 SIRPA SIRT5 SIX2 SKP2 SLAMF8 SLC10A3 SLC11A1 SLC12A2 SLC12A7 SLC15A3 SLC16A3 SLC1A2 SLC1A5 SLC1A6 SLC20A1 SLC22A3 SLC22A5 SLC24A3 SLC25A1 SLC25A13 SLC25A22 SLC25A23 SLC25A24 SLC25A36 SLC25A4 SLC25A46 SLC25A6 SLC26A6 SLC27A5 SLC27A6 SLC29A2 SLC2A11 SLC2A3 SLC2A6 SLC2A9 SLC30A9 SLC31A1 SLC35A1 SLC35A2 SLC35F6 SLC38A1 SLC39A8 SLC3A2 SLC44A1 SLC4A2 SLC4A4 SLC6A8 SLC75A1 SLC7A4 SLC9A2 SLC9A5 SLF2 SLIRP SLK SMAD1 SMARCB1 SMARCD2 SMARCE1 SMC4 SMG1 SMG5 SMNDC1 SMOX SMPDL3B SMPX SMS SMU1 SMURF1 SMYD3 SMYD5 SNAI1 SNAPC1 SNAPC4 SNAPC5 SNCAIP SNF8 SNPH SNRNP70 SNRPA SNRPB SNRPD1 SNRPE SNRPF SNRPN SNX16 SNX17 SNX24 SNX6 SNX7 SOAT1 SOD3 SON SORBS1 SORL1 SOS1 SOX12 SOX13 SOX15 SOX21 SOX4 SP1 SPAG9 SPCS3 SPDL1 SPG21 SPI1 SPINT1 SPOCK3 SPON2 SPOUT1 SPP1 SPR SPTAN1 SPTBN5 SQSTM1 SRGAP3 SRM SRPRA SRPRB SRSF11 SRSF3 SRSF5 SRSF7 SS18L1 SSBP1 SSNA1 SSR2 SSRP1 SSX7 ST13 ST18 ST7 ST8SIA4 STAB1 STAMBP STAP1 STARD5 STAT6 STEEP1 STIL STK11 STK17B STK24 STK39 STRN STUB1 STX1A STX3 STX6 STXBP5L SUGP1 SULF1 SULT1A1 SULT1E1 SUMO1 SUPT16H SUPT4H1 SUPV3L1 SUV39H1 SUZ12 SV2B SYNDIG1 SYNJ2BP SYNRG SYP SYPL1 SYT13 SYT17 SYT5 SZRD1 TACC3 TACO1 TADA3 TAF1A TAF4B TAF9B TAGLN TANC2 TANK TAPBP TARBP2 TARS1 TAX1BP1 TBC1D8B TBCD TBCE TBL2 TBP TCEA2 TCEAL2 TCERG1 TCN1 TCN2 TCP1 TDG TEFM TELO2 TEP1 TERF2IP TES TET3 TEX264 TEX30 TFB2M TFDP1 TFDP2 TFG TFPI2 TGFA TGFB3 TGFBI THAP1 THAP11 THAP12 THOP1 TIA1 TIGAR TIMELESS TIMM13 TIMM9 TIMP1 TIMP2 TJAP1 TJP3 TK2 TKT TLCD3A TLE1 TLE3 TLN1 TM4SF5 TM7SF2 TM9SF2 TMBIM1 TMBIM6 TMCC1 TMCO1 TMED1 TMEM106C TMEM109 TMEM140 TMEM147 TMEM165 TMEM177 TMEM187 TMEM214 TMEM242 TMEM243 TMEM254 TMEM33 TMEM40 TMEM43 TMEM59L TMEM97 TMOD3 TMUB2 TMX4 TNFAIP1 TNFAIP8 TNFRSF10B TNFRSF21 TNFSF10 TNFSF8 TNNI2 TNNI3 TNNT1 TNNT2 TNNT3 TNS2 TNXB TOB2 TOM1L1 TOMM22 TOMM34 TOMM70 TOP1 TOP2A TOP3B TOPORS TOX4 TP53AIP1 TP73 TPCN1 TPI1 TPM1 TPX2 TRA2B TRAF3IP2 TRAF3IP3 TRAF5 TRANK1 TRAP1 TRAPPC12 TRAPPC2 TRAPPC3 TRIAP1 TRIB3 TRIM15 TRIM27 TRIM28 TRIM3 TRIM37 TRIM5 TRIP13 TRIP4 TRMT112 TRMT1L TRMT2B TRMU TRNAU1AP TRO TRPC6 TSC22D2 TSKU TSLIG3A TSNAX TSPAN15 TSPAN3 TSPAN4 TSPAN6 TSR3 TTC1 TTC12 TTC19 TTC28 TTC3 TTC39A TTK TTLL4 TTPAL TUBA1A TUBB TUBB3 TUBB6 TUBG1 TUBG2 TUBGCP4 TUBGCP5 TULP3 TWF2 TXLNA TXNDC15 TXNDC9 TXNRD1 TYMS TYRO3 TYW1 TZMP1 U2SURP UBA52 UBAP2 UBAP2L UBE2A UBE2C UBE2D3 UBE2G1 UBE2I UBE2M UBE2S UBE2Z UBE3C UBP1 UBR4 UBR5 UBXN1 UCK2 UCN UGDH UNC45A UNG UPF3A UQCR10 UQCRQ URB2 URM1 UROS USF2 USP1 USP12 USP15 USP2 USP21 USP25 USP27X USP33 USP7 VARS1 VAT1 VCP VDAC1 VEGFA VGF VGLL4 VIL1 VNN2 VPS11 VPS26C VPS35 VPS4A VRK1 VTI1B VTN WAC WASF1 WASHC4 WASHC5 WBP1L WDHD1 WDR12 WDR25 WDR37 WDR74 WDR77 WDR82 WFDC1 WNT11 WSB2 WTAP XBP1 XCL1 XKR8 XPA XPO6 XPOT XRCC1 XRCC5 YBX3 YIF1A YJU2 YME1L1 YPEL5 YRDC YTHDF2 YWHAQ YY1 YY1AP1 ZBP1 ZBTB1 ZBTB22 ZBTB7B ZC2HC1A ZC3H3 ZC3H4 ZC3H7B ZC4H2 ZCCHC24 ZDHHC24 ZDHHC6 ZFP36L2 ZFP37 ZFX ZKSCAN3 ZMYM1 ZMYM4 ZNF117 ZNF135 ZNF143 ZNF148 ZNF189 ZNF200 ZNF202 ZNF222 ZNF224 ZNF235 ZNF254 ZNF264 ZNF282 ZNF35 ZNF354A ZNF391 ZNF395 ZNF440 ZNF442 ZNF444 ZNF451 ZNF506 ZNF510 ZNF552 ZNF562 ZNF667 ZNF672 ZNF675 ZNF696 ZNF79 ZNF804A ZNF821 ZNF93 ZPR1 ZRSR2 ZSCAN9 ZWILCH ZWINT
